Source: Rummagene, which extracts columns of genes from supplementary tables. Genes are given as human symbols even where the study used another organism, and not in the table's order.

Genes (15): BPIFB1, AGR2, DHRS9, BPIFA1, FKBP11, ST6GAL1, LCN2, S100P, MUC5B, DMBT1, FAM3D, JCHAIN, CRABP2, CPD, SLPI
Column: 12931_2023_Article_2400.nxml--Increased_in_fibrotic_honeycomb_airway_cells
Caption: further compare these groups. Of the 2,957 proteins detected, we found that there are **1**  Highest and lowest 15 significantly changed proteins in the fibrotic honeycomb airway cells compared to fibrotic uninvolved airway cellsProteinCEP135COL8A1FBLN2LRRC45TTC21BLAMB2APCSCGNFBN1IFT57NCEH1PLGH1F0CYP51A1CERS2

Genes (15): CYP51A1, COL8A1, FBLN2, APCS, CERS2, CGN, NCEH1, FBN1, IFT57, TTC21B, LAMB2, LRRC45, PLG, H1-0, CEP135
Column: 12931_2023_Article_2400.nxml--Unnamed_3

Genes (163): SAR1B, HNRNPLL, TIMM13, CFAP300, SPAG1, MZB1, PCYT1A, BPIFA1, VKORC1L1, PFKM, FERMT3, HLA-DRB3, CTSS, SPTLC1, DNAJC7, NUP43, SERPINB5, DYNLT2B, TUBB2A, STAG2, HINT3, PMPCA, LY75, PDS5A, TTC9C, DNAJB2, BCO2, EPS8L1, CHAD, HMGCL, PYCR1, MRPS22, PTPRC, SLC12A2, COPS8, GHITM, CHMP6, AP1S1, PLG, ASPN, RARRES1, CHID1, PSMB7, NT5C, SEL1L, GNPDA1, SAP18, UAP1, LPCAT2, BDH1, ABRACL, TIMP1, LSM2, GOSR1, GORASP2, RNPS1, NT5C3A, SIGIRR, MSLN, PAPSS2, AGPS, CCDC6, RHOC, HCLS1, RDH10, PPP2R5A, ITGB4, SLFN5, AP1G2, CD63, BPIFB2, PDZD11, RAD23A, NUP214, TSPAN8, PYGL, CMBL, ATP2B1, CNN1, GGPS1, IGBP1, CPD, CAVIN3, COL14A1, PC, CRAT, AMPD3, TNXB, DERL1, RDH11, UBA5, ADIRF, ST6GALNAC1, FAM3D, OSGEP, GALNT3, ARL8A, ARFGAP3, SLC4A2, EMC7, LYN, HDHD2, DPP4, CSK, SERPIND1, NUP54, WFDC2, RAB6B, SPATS2L, SLC25A10, COG7, PIP4K2C, DDT, PROM1, GALNT6, MGLL, RAC2, CAPN7, KIFAP3, ECT2L, EIF3C, ISOC1, HAT1, CD38, ALDH1L2, MLPH, HDHD5, RABIF, GALNT12, PACSIN3, EXOC4, RPS27, FKBP11, SLC39A11, CLNS1A, SULT2B1, SLC1A5, FAM81B, GYG1, SIN3A, TRMT112, TRIM3, ARMC3, ST6GAL1, PRPF4, ATP8B1, TIMM8A, ITGA6, SEC23IP, MB, FAM3C, TTC12, RCN2, STX8, GYS1, TMEM192, CORO2A, ALG2, ATP9A, NRDC, IFT38, OXR1, QNG1
Column: 12931_2023_2400_MOESM2_ESM.xlsx-Unique_Proteins-Fibrotic_Honeycomb_Airway_Unique_168
Caption: We prepared our samples for mass spectrometry (MS) following our established protocol [19, **2**]  Additional file 2. A list of detected airway proteins

Genes (37): COL15A1, IFT81, CAP2, KIF3A, NUP98, KLK5, DYNLRB2, CST6, CXCL17, RAB35, TINAGL1, DSG2, ACSL5, ELN, CYB5D1, COG6, NAT1, NUDCD1, CFAP107, HAGH, CFAP251, IFT46, TRPV6, ABAT, SIGMAR1, COL12A1, STX5, SNX18, PTCD3, AK9, TIMP3, COX7A2L, RPGR, MISP3, RAB13, A2ML1, ERC2
Column: 12931_2023_2400_MOESM2_ESM.xlsx-Unique_Proteins-Fibrotic_Uninvolved_Airway_Unique_38
Caption: We prepared our samples for mass spectrometry (MS) following our established protocol [19, **2**]  Additional file 2. A list of detected airway proteins

Genes (107): NCOA5, GGA1, WRNIP1, NXF1, LRRFIP2, BZW2, PALMD, CHTF8, CFAP184, CCP110, ARFGEF3, LRG1, CDKN1B, SMARCB1, NPNT, SPAG7, SNAP29, SLAIN2, DTD1, CHLSN, CIMIP5, NKX2-1, DTHD1, PLEKHA7, TRIM32, SPTA1, ERLIN1, IKBKG, UBA6, EXOC8, CCDC8, PRR15, NUP35, CDS2, CFAP96, TFRC, CEP131, MFAP5, ARID1A, THOP1, AGRN, CDK9, ICAM1, PPP5C, VPS51, GALT, PUM2, SUSD2, YAP1, STX4, RAD21, C6orf132, UBE2V2, CDV3, DYDC2, NADK2, PYM1, UBXN4, HSPE1, SFTPD, VPS37C, YLPM1, HMGA2, CXADR, SDR9C7, CFAP410, PDE12, PAWR, RBPMS, ROCK2, HMGN1, ELF1, COL10A1, LSP1, CAV1, GRIPAP1, SLC35E1, LCN1, ROCK1, SETD3, PPM1G, AP3S1, ADRM1, NAAA, HMGN3, SEC24B, CRACDL, YTHDF2, MPRIP, CSTF1, ZNF512, NDUFB7, PAK2, LIMD1, SDC1, SMARCA5, SPART, CMPK2, MINK1, ACSS2, PANK4, AGER, BAZ1B, MRPS31, ECHDC2, RBM27, RPRD2
Column: 12931_2023_2400_MOESM2_ESM.xlsx-Unique_Proteins-Non-fibrotic_Airway_112
Caption: We prepared our samples for mass spectrometry (MS) following our established protocol [19, **2**]  Additional file 2. A list of detected airway proteins

Genes (547): SEC61A1, EMC1, RPL14, TM9SF2, HNRNPA1, PABPC1, PFDN1, ATP6V0D1, CYB5B, MGP, POR, IST1, ATP1A1, NUCB2, PSME1, HID1, DMBT1, NDUFA2, STT3A, IDH2, PPME1, TRIM23, IGFBP7, LSM6, ADPRS, CAP1, BPIFB1, MUC16, SF3A3, CS, MAP4, DYNLL1, EEF1B2, MAT2B, SNRPD3, EIF4A3, TMED7, FIP1L1, RTRAF, SRRM2, RPS17, AKR1A1, LGALS3BP, CKAP4, NDUFA10, OSCP1, ITGA3, LRRC18, UGGT1, EPB41L1, HDGFL2, PRPF3, CHERP, EIF3B, IMPDH2, MVD, RPL21, ATXN2L, LAMP2, AGRN, EIF3F, MESD, TCEA1, CORO1C, NECAP2, TRAPPC3, ATIC, CGN, NUDT19, RNPS1, CWC15, TJP1, LSR, NAT1, NUCKS1, SAR1A, RPS7, TES, LRRC59, TGM2, CCDC88C, NCSTN, TC2N, AP2S1, SMU1, WASF2, PSMA5, ZNF185, ATL3, RPN2, MRPL23, LYPLA1, MPO, IRF2BP2, DRC4, STEAP4, SH3GLB2, TSPO, MPST, ARPC1B, NCOA5, SOD1, PSMB1, FAF2, RPS5, SAXO4, STK33, PSMA7, PUS1, EPCAM, SNRPD1, CHTOP, CORO1B, RPL10, RPLP2, LTBP2, HTATSF1, IFT122, SYNGR2, RBMXL1, SBSN, EVPL, COL8A1, ALDH18A1, TMEM245, ARHGAP1, CLXN, ARF4, EIF3L, CHCHD2, DDOST, ARPC4, IDH3A, AFG2B, CARS1, USP39, AGR2, ARCN1, CLTC, GCLC, CYP51A1, MUC5B, DNAJA4, PSMB9, ABHD10, SORBS2, SPATS2L, STARD10, PGM1, TPP2, GRB2, RPL17, NELFB, SLC25A1, ATP6V1B2, NDRG1, RPL18A, ARPC2, PPT1, PPM1G, RPS3, GSTT1, PRKAG1, AP3B1, AP2A1, GCA, RPS23, GNPDA1, PYCARD, SERPINB1, PIGR, TMT1A, RPL30, SF3A1, OSTF1, SUN2, RPS16, UBE2V2, CRYM, TMED2, HMGA2, C1orf116, HLA-A, AZU1, MAP1S, MTCH2, WRNIP1, CTSG, ATP1B1, NAGK, RPS15A, RALGAPA2, VAMP8, ANP32A, RPL18, PKP3, PFKP, PSMD9, UQCRQ, HEBP2, G6PD, CSTF2, RPL9, RPS8, LRPPRC, ABHD11, UBE2V1, RO60, PPP4C, MRPS34, BOLA2, ANXA7, GDI2, RPL34, SMAP2, BAG6, MAGT1, TFG, ALDH3A1, BLOC1S2, PSMD2, CBR4, PPIH, MARCKS, SYNCRIP, PGD, CCDC78, PDLIM5, PSMD12, AP1M2, IPO5, CDSN, SEC23IP, RBL1, COX7A2, ROCK1, BUB3, ELMOD2, CFAP90, RAB3D, PALMD, HSD17B10, RRM2B, MUC1, CHTF8, SMARCA2, G3BP1, DHRS7, IFT57, DNAAF2, CPNE3, STOM, MBOAT7, PTBP1, PSMB10, S100P, RARS1, EPHX1, WNK1, NCEH1, CALML5, TMSB4X, EML4, ADD1, MYEF2, ACAD9, NDUFS3, DUT, COPA, KIF13B, LTF, RACK1, OTUB1, IARS1, GAS2L2, TAPBP, TARDBP, UTS2, EEF1D, SPCS2, PCNP, BCKDHA, RANBP3, TSTD1, SERPINB3, TOLLIP, ARMC1, DDX39B, PAFAH1B2, POLDIP3, TPR, DAD1, LMAN2, NDUFV1, SUMF2, GNB1, TRAP1, TMEM33, ARL6IP5, PRDX4, TSLIG3B, TMED9, TMX1, NHERF1, SYNE1, CERS2, ACTR2, DPYSL3, AIP, SLC25A12, HSD17B4, PPIL6, ITGB1, CIMIP5, SNAP29, CP, MT-ATP6, PSMA4, HNRNPA3, RAB18, CAPZA1, HSPA9, COPE, PSMB3, RPS26, CBR3, RTN3, TM9SF3, QSOX1, AFDN, NSF, MYADM, ATP6V1E1, PSMA6, MRPS23, GALK1, MISP, LMO7, AP3S1, S100A9, MTHFD1, RPS25, B2M, DNM1L, EIF5, SERPINB12, STAT3, POLR2E, UBE2K, KATNAL2, ARL3, ARPC5, PPP1R12A, RBPMS, PLS3, CCAR1, NME3, ARRB1, ETF1, SSR4, DDB1, ETFB, JUP, ACSF3, VPS26A, AP2M1, PSMD4, SERPINF1, FBN1, LUM, CLIC1, USO1, TRAPPC5, GSTO1, GFPT1, PSMD3, SYTL1, CYCS, FBXL8, TMEM63A, PRDX1, CZIB, SH3BGRL, ACSF2, CAVIN2, UQCR10, ASS1, SORD, NIF3L1, KIF3A, USP14, COPB1, PCYOX1, KCTD12, ACADVL, SUPT5H, EIF4H, YBX3, CSTB, RPS3A, CAV1, C3, PURA, YKT6, GMDS, CFH, ATP5F1C, MRPL41, DARS1, PFDN6, EIF4A1, SGPL1, CAND1, SF3B4, PDHA1, PPCS, TXNL1, NDUFB10, DYNC1I2, VILL, KHDRBS1, ILF2, PSMC4, EHD2, CIRBP, COPZ1, LARS1, COPS3, CD74, ACTN1, KHSRP, DDI2, PACSIN2, RAB1B, OXCT1, RAB11B, LGALS1, CYB5R1, ATP6V1H, H1-4, LGALS9, MBNL1, SEC16A, ANP32B, JCHAIN, PPIB, TXNRD1, CNN1, FKBP1A, UNC45A, ACIN1, H1-2, UBE2N, ACTL6A, TWF1, SPCS3, VAT1, C7orf57, RPS13, SEC23B, LDHA, GNG12, CXADR, EFTUD2, CETN2, ELANE, ADSS2, CTSC, CTSB, FABP5, DBI, SLC25A3, FYCO1, ALDH16A1, ISOC2, PLG, TSG101, NIPSNAP3A, LAMB2, PFDN2, HCFC1, HMOX2, PLEKHS1, BLMH, TXNDC17, ARID1A, GHDC, HNRNPH2, LGALS7, AP1G1, MYO1B, H1-0, HSPB1, GNAS, NAPRT, SND1, PSMC6, GAPDH, PRDX3, CAB39, FUCA1, NPEPPS, MT-CO2, TAGLN, MAP1A, PSMD14, CELSR1, RTN4, PRMT1, PREP, HSD17B13, S100A8, WDR35, ACTR1A, SLPI, EEF1G, ETHE1, MGST2, COPB2, STT3B, PSME2, RBM15, LRRFIP1, CYFIP1, SEC61B, CAPN1, SLC25A11, ADRM1, CC2D2A, SLC25A13, CYB5R3, MTAP, ATP6V1A, TMEM256, SEC13, PSMD8, GALE, FBLN2, TMED10, CMPK1, UTRN, PRSS3, RPL27, IFT52, NSFL1C, ENO1, PSMB8
Column: 12931_2023_2400_MOESM4_ESM.xlsx-List_of_Sign_Proteins-Gene_names; 12931_2023_2400_MOESM4_ESM.xlsx-Heatmap_calc_analysis-Unnamed_0
Caption: airway cell controls is shown in Fig. 6A (a full list in Additional file **4**)  Additional file 4. Significantly changed proteins in heatmap

Genes (167): APOD, CTSZ, APCS, PHB1, PDCD6IP, LGALS1, CD63, CTSH, UTS2, SFN, FABP5, P4HB, APOB, HSP90B1, LTF, A1BG, SERPINA3, GOT2, HPX, SERPINF1, C4A, LRG1, HNRNPA2B1, MUC4, F12, FN1, PRTN3, ITIH1, CALR, APOE, SCGB3A1, TXN, CD59, AGR2, SLPI, APOC1, GUSB, PDIA4, SOD3, GM2A, SIAE, IFI30, CFB, SCGB3A2, MUC1, PTPRC, CTSC, BPIFB1, ALDH9A1, FGG, HEXA, SFTPD, LGALS3BP, APOH, AZGP1, CFH, TFRC, LGALS7, SNTB1, EFEMP1, C8A, CTSG, PRSS3, SCPEP1, GNS, KNG1, CAPG, APOA4, CCL18, APOA1, CP, MMP16, A2M, GC, S100A9, CDSN, RPLP2, PDIA3, S100A8, HSP90AB1, MIF, RNPEP, CTSA, PIP, C9, MUC5B, C7, DCD, CD44, ORM2, CST3, C4BPA, SAA4, PLG, CES1, RBP4, MUC5AC, PPIA, LCN2, CTSB, ECM1, ITIH4, TPP1, ASAH1, SERPING1, PRKCSH, TNC, TTR, ELANE, HLA-C, PLTP, PON1, HEXB, C3, CD163, LYZ, APOA2, SERPINC1, CHIT1, PPIB, SERPINA1, QSOX1, SBSN, TXNDC5, NPC2, CPA4, TGFBI, AHSG, F2, C8B, PSAP, PRDX4, CLU, MPO, DMBT1, AMBP, HSPA5, AZU1, DPP7, VTN, CEACAM5, CTSD, APOC3, ANXA1, GPI, TAGLN2, CAMP, PIGR, MUC16, AGT, B2M, C5, NAPSA, SFTPB, TF, GANAB, ORM1, FGB, LGALS3, CFHR1, PDIA6, ITIH2, CTSS, FGA, C1QA, PGLYRP2, PLBD1
Column: 12931_2023_2400_MOESM7_ESM.xlsx-secretome_iBAQ_UIP-Gene_names
Caption: secretome-associated protein found in fibrotic mucus whereas MUC5B is the ninth most abundant (Fig. **7**)  Additional file 7. A list of mucus secretome associated proteins

Genes (169): ALDH9A1, PDIA3, PDIA6, MIF, TAGLN2, SIAE, PON1, CP, CFHR1, CMPK1, CTSZ, AZU1, NPC2, CTSS, C8A, AGR2, HPX, FABP5, CLU, LGALS3, PDIA4, C4B, PIP, SLPI, F12, APOE, RNPEP, VTN, RNASE7, APOD, NAPSA, PGC, FGB, ELANE, ORM2, ASAH1, CEACAM5, SAA4, B2M, A2ML1, C1QB, C3, DCD, PRDX4, PPIA, GNS, LTF, C4BPA, DMBT1, HNRNPA2B1, C1QA, CPA4, TTR, FN1, PIGR, C1QC, CD55, PRKCSH, PPIB, PRSS3, APCS, LYZ, AZGP1, CALR, HEXB, FGA, LGALS1, CCL18, MUC4, LCN2, CES1, APOA4, TXNDC5, C2, HSP90AB1, PGLYRP2, TPP1, LGALS7, C7, TF, LGALS3BP, A2M, ITIH2, TIMP1, CTSC, CHIT1, TXN, HSP90B1, S100A8, SERPINA12, GANAB, CFI, C4A, AGT, SERPINC1, CFH, F2, BPIFB1, A1BG, ECM1, CTSB, HEXA, SMPDL3B, CD63, SBSN, PLG, APOA1, SDCBP, GUSB, C8B, SERPINF1, SERPINA4, PDCD6IP, C8G, PSAP, SERPINA1, C9, CD163, MSLN, SERPING1, APOH, C6, PLTP, MUC5B, HSPA5, AHSG, CST3, SERPINA3, IFI30, GM2A, SFTPB, FGG, MUC5AC, ANXA1, ORM1, CTSG, GOLM1, ITIH4, ITIH1, CFB, C5, GPI, SFN, KLKB1, MUC1, RBP4, OLFM4, APOC1, GC, AMBP, SERPINA6, CTSD, MMP16, S100A9, CAPG, APOA2, LRG1, CEACAM1, MUC13, SFTPD, APOB, P4HB, QSOX1, MPO, APOC3, CD44, UTS2, KNG1, EFEMP1
Column: 12931_2023_2400_MOESM7_ESM.xlsx-secretome_iBAQ_MA-Gene_names
Caption: secretome-associated protein found in fibrotic mucus whereas MUC5B is the ninth most abundant (Fig. **7**)  Additional file 7. A list of mucus secretome associated proteins

Genes (715): CAPZA2, AHSG, RPS28, SELENBP1, TXNDC5, CD163, SOD3, LDHB, SNX2, GFUS, POF1B, CANX, NIBAN2, CORO1A, HSP90AA1, RAB10, GANAB, PGD, PLG, FOLR1, STIP1, DMBT1, ARL6IP5, CEACAM6, HSPA5, SCARB2, RPN1, CCL18, ALAD, GFPT1, RAC2, MUC16, HNRNPC, A2ML1, CRP, PAICS, PSMB6, TTR, ITGB2, ALOX12B, CALR, PYCARD, CALML5, SDCBP2, RAB18, HNRNPD, CFH, C9, PCBP2, RPS14, FCGBP, PON1, PFKP, SERPINC1, EFHD2, HSPA9, CST3, IMPA1, PREP, QDPR, AZGP1, CHI3L1, DYNC1H1, SEC22B, IDH1, CBR1, PACSIN2, TKT, HSPA4, PDIA4, PRG3, PRDX6, PCBP1, RPL19, CYB5R3, RRBP1, CPB2, VDAC1, DIABLO, NAPA, RB1CC1, PSMA3, TMSB10, LGALS7, LMNB1, PRDX4, CLDN3, DSTN, HLA-A, HRG, FBP1, CPA4, RPS24, FGB, A2M, SNRPD3, HK3, PRG2, PHB2, CFI, TF, MYL6, IQGAP1, GGCT, HSD17B4, TNPO1, S100A9, P4HB, ARID4B, NCCRP1, SH3BGRL3, PNP, FKBP1A, RYR2, A1BG, GSTO1, EEF1D, PKP1, RAN, RNPEP, S100A4, SERPINB5, PPIB, M6PR, SERPINB3, AZU1, MUC5AC, GAPDH, APOH, CCT7, ATP6V1A, EPS8L2, ANXA5, CLTC, AMBP, SERPINA3, BAG6, CTSD, SAMHD1, FABP5, RPSA, PRSS2, CALML3, RPL6, YWHAZ, GPI, GSDMA, EZR, PRKAR1A, GNB1, CFB, DUSP23, BAIAP2L1, RNH1, ARPC5, RAB21, FBP2, ITGAX, HAL, HEXB, BAIAP2, PGAM1, ATP5F1A, C2, CRABP2, PLD3, ORM2, VTN, SCGB3A2, SHROOM3, CTSB, FGA, COTL1, CEACAM1, AFM, PSMB2, TUBB, MUC6, CNDP2, RPS4X, CP, VWA5B2, RPL18, IMPA2, PGK1, GPRC5C, CCT2, RPS9, SDCBP, SFPQ, C3, YWHAB, LAP3, HBA1, LAMP1, MUC13, RPL31, KCTD12, CD44, HSP90B1, CASP14, EEF2, CTSG, CLCA1, LTF, STOM, PRDX5, C2CD2L, GM2A, PYGB, TALDO1, CAPS, TBCA, RPS20, YWHAE, EIF4A1, GLUL, CAPN2, HSPD1, SERPINA6, BOLA2, DBNL, HSPB1, GOT1, HADHB, CD74, MTHFD1, PSMA7, NMD3, BPIFA1, C8G, PFKL, LGALS1, ALDH3B1, TARS1, TGM2, FCGR1A, TXN, YWHAH, PTPN6, S100A11, MDH2, SERPINB7, ARPC2, PARK7, JCHAIN, GPRC5A, TGM1, YWHAG, CCT3, PDIA6, ATP6V0A1, CTSH, NPC2, AHNAK, IDH3G, CAT, APOA4, HLA-B, RPN2, PHB1, GSTP1, GSS, AARS1, AGR2, KATNAL2, ARPC3, ELANE, ERO1A, ALDOA, PIP, UTS2, S100A8, SYNGR2, PSMB8, NPEPPS, C8B, CTSS, DBI, DPP3, RPS3, RPS19, WDR1, PLIN2, DSP, RPL27A, ATP6V1E1, PDCD6IP, TPD52L2, CORO7, BPI, CCT6A, CDC42, GAA, ACP2, DCXR, TMED9, EPB42, RAB7A, RAB6A, AKR1D1, ARPC1B, GUSB, HLA-C, RAB5C, HNRNPA2B1, APOB, PEBP1, TRIM9, S100A10, MAPK1, TNC, DPP4, BOD1L1, MDH1, MRC1, SSR4, PDIA3, AGT, ACTN4, RPL13A, LMNA, COPB2, GNS, LCN1, MGP, ENO1, CFL1, STARD10, RPL4, RPLP2, SAA4, DSG1, NAPSA, SLC34A2, SCPEP1, PRSS3, DCD, C8A, S100P, PSMA5, HNRNPM, ATP6V1G1, APEH, LCN2, ITIH2, TYMP, DPYSL2, PLS3, APOC3, LSR, HEXA, CD68, SERPINA1, ASAH1, TPPP3, PRDX3, PRTN3, HK1, F12, CBR3, CDHR2, IDE, EIF4A3, SOD2, CAMP, PGLYRP2, VASP, QSOX1, RPL7A, TLN1, CA2, PPP2R1A, SUGT1, FGD6, CDSN, ARG1, CD63, PSMD11, RPL24, FABP3, NHERF1, AKR1A1, CYP27A1, TGFBI, CHIT1, RPL11, NACA, C1QB, RPS25, TPM4, ACO2, SLC25A11, GPX1, GSR, BLVRB, MIF, EFEMP1, ARHGAP1, GRB2, CAPN1, PGM2, UGP2, RPL13, ORM1, C1QC, MAT2A, PFN1, TPP1, DARS1, ANXA6, SLC4A2, GLRX, MARCKS, PRDX2, ALOX15, PLEKHO2, SLC3A2, CD9, MPO, EPX, KPRP, MARCO, SERPINB6, CLIC1, CA1, ITIH4, HSPH1, DPP7, PSME2, VIM, AK1, DCTN2, LGALS3, CPNE3, ERH, CIB1, FASN, PRKCSH, ANXA4, CAPZA1, ANXA2, KPNB1, PGLS, C4B, TPM3, TSN, APMAP, HPX, SLC25A3, HNRNPU, GDI2, TMX1, TGM3, ACTR3, CORO1C, ZYX, LAMP2, ANXA1, ANXA7, VPS35, LCP1, RAB1B, APOE, PLTP, S100A6, ACTR2, SF3B3, GALM, TFRC, KRT18, ADH5, PSMC2, FAH, FLOT1, PSME1, COL18A1, HNRNPK, VPS26A, VAT1, HLA-DRA, CLU, KNG1, ARL8B, SFN, C7, GOLM1, SRI, C6, NCEH1, AKR1C1, KLKB1, RPS8, ALDH3A1, CFHR1, EEF1G, MYOF, KRT6B, SEC61A1, C4A, S100A14, VDAC2, HLA-DRB5, FGG, NAGK, RPL14, SNTB1, SERPINA12, CROCC, TCP1, YWHAQ, EPS8L1, ALDOC, G6PD, MSN, H1-5, MYH14, LYZ, FERMT3, C1QA, PTPRC, EIF2S1, MMP16, NSF, SOD1, HBD, UBA1, LTA4H, SLPI, HP, CCT4, HSPA8, HLA-DQB1, PIGR, ECM1, SERPINB12, CYRIB, FDPS, S100A7, CPM, ME2, ARHGDIB, TCIRG1, PSAP, CD59, UQCRC1, SCGB3A1, CHIC2, CES1, FTH1, RTN4, SMPDL3B, CFHR2, PGC, TAGLN, CTSA, PDXK, B2M, ACTN1, LASP1, CAPNS1, ALDH9A1, CEACAM5, FN1, NAPRT, RPL30, MYH9, MUC5B, FTL, GC, IGLL5, CAP1, MT-CO2, RNASE7, ALDH2, ANXA3, ANXA11, SULT2B1, RPS18, TMSB4X, CCT8, ICAM1, UGDH, HLA-DRB1, ITIH1, NARS1, ANPEP, CAPZB, PLIN3, APOD, PSMA1, APCS, SYPL1, ILF3, GNAI2, RPS6, TIMP1, HSP90AB1, CSTA, ATP5F1D, SBSN, PGM1, DAD1, EHD4, ARF4, BLMH, RPL23A, PLP2, PPIA, SERPINB8, AHCY, SH3BGRL, TAGLN2, PSMA6, HBB, TMBIM1, LDHA, PSMB9, PROM1, JUP, MVP, DSC1, CSTB, FLNA, PSMB1, PRDX1, APOC1, ATP1A1, SIAE, ARPC4, CTSZ, TWF2, SERPINB4, DNPH1, SERPINA4, NQO1, LSP1, ENO2, APOA2, GIGYF2, SQOR, EIF4A2, ARHGDIA, EPS8, PPA1, SPR, SERPINB1, LOXHD1, MYADM, VCP, EVPL, ITGAM, MSLN, NUCLEOLIN, RPL22, IFI30, RPS16, LBP, RPL7, SFTPB, ATRN, SERPINF1, TUBB4B, RETN, SFTPD, BPIFB1, C5, PLEC, VCL, RUVBL2, EPS8L3, SLC2A1, CLTA, ATP5F1B, LRG1, LGALS9, APOA1, ABCE1, MUC2, ATP6V1B2, GLIPR2, PTMA, RNASE3, ESYT1, SRSF1, MUC4, TPI1, PKM, WARS1, SLC4A1, RBP4, LGALS3BP, RACK1, ALDH1A1, CMPK1, CD55, MUC1, C4BPA, RPLP0, LGALS4, PLBD1, SERPING1, H3-7, OLFM4, GOT2, MNDA, SUB1, TMC4, CAPG, CTSC, PTGDS, H4C1, F2, APRT, SERPIND1
Column: 12931_2023_2400_MOESM5_ESM.xlsx-All_Proteins-Unnamed_2; 12931_2023_2400_MOESM8_ESM.xlsx-UIP_vs_MA-Gene_names
Caption: Utilizing our MS approach, we detected 6**5**  Additional file 5. A list of proteins detected in UIP and Mucinous Adenocarcinoma mucus

Genes (152): AARS1, FCGBP, EIF2S1, MUC2, SQOR, RPS20, CRABP2, SYPL1, APEH, TMX1, SLC25A11, NSF, CLTA, SEC61A1, SLC3A2, SCGB3A1, PHB1, ATP6V1E1, SRSF1, PCBP2, PLBD1, GAA, WARS1, ARPC1B, RPS24, ACTN4, PRKAR1A, HNRNPC, CORO7, PROM1, GLUL, MAPK1, ARHGDIA, CTSA, ALOX12B, ERO1A, SERPINB8, RPL19, ZYX, ARL8B, PRG2, PRTN3, MYH14, CCT4, SERPINB4, LAMP2, TCP1, SOD3, CD59, PSMB2, PTPN6, RPL18, HSPH1, FABP3, SLC4A1, RPL6, SH3BGRL, COPB2, YWHAQ, CAPZA1, MRC1, RUVBL2, SOD2, HSPA4, DPP4, HNRNPU, DPP7, RPS16, RPS14, HLA-DQB1, UQCRC1, CDSN, EIF4A1, RPL13, PHB2, PTPRC, PSMC2, ALDH3A1, RPS6, PRDX3, VWA5B2, VASP, PFKP, MYADM, MUC16, GLIPR2, ARL6IP5, ME2, GIGYF2, SNX2, HADHB, NUCLEOLIN, CD74, PLEKHO2, TCIRG1, RAC2, RPL11, CAPZA2, ITGAX, SNRPD3, MYOF, CYP27A1, SRI, PYCARD, EPX, RPLP2, GOT2, RPL14, ANPEP, RPL24, HNRNPD, SERPINB6, TNC, TLN1, NCEH1, RPL7A, EEF1D, RAB10, HNRNPM, M6PR, SCGB3A2, RPN1, RPS19, MARCKS, CTSH, RPL13A, CCT6A, RPL4, KRT6B, CD68, NACA, CAPS, ALDH3B1, CORO1C, DAD1, TSN, ERH, CYB5R3, ATP6V0A1, SNTB1, RPS4X, PACSIN2, KATNAL2, LGALS9, RPL30, CAMP, HLA-A, RPL23A, TPPP3, ARHGAP1, RRBP1, ATP1A1
Column: 12931_2023_2400_MOESM5_ESM.xlsx-UIP_Unique_Proteins-Unnamed_2
Caption: Utilizing our MS approach, we detected 6**5**  Additional file 5. A list of proteins detected in UIP and Mucinous Adenocarcinoma mucus

Genes (54): COL18A1, EPS8, SLC25A3, ENO2, SDCBP, RAB18, C4A, KLKB1, C4B, PLTP, GOLM1, C8G, TMBIM1, SERPINA4, S100A14, EPS8L1, C4BPA, CFI, SPR, SMPDL3B, LSR, PGC, BAIAP2, SERPINA12, AKR1C1, RNASE7, AFM, PNP, MSLN, OLFM4, FOLR1, CD55, SDCBP2, GPRC5C, CD63, EPS8L2, LGALS4, C6, C1QC, PPA1, CHIC2, UGDH, RAB1B, TMC4, CMPK1, GFUS, CEACAM1, C2, GFPT1, TIMP1, MUC13, BAIAP2L1, C1QB, SERPIND1
Column: 12931_2023_2400_MOESM5_ESM.xlsx-MA_unique_proteins-Unnamed_2
Caption: Utilizing our MS approach, we detected 6**5**  Additional file 5. A list of proteins detected in UIP and Mucinous Adenocarcinoma mucus

Genes (552): MYL6, SQOR, HLA-DRB5, HADHB, NPEPPS, RPS25, AHCY, FBP1, CD74, RPLP2, PACSIN2, PROM1, STIP1, GSTO1, CLIC1, TPP1, PGD, TALDO1, LAMP2, HSD17B4, MYADM, WARS1, DSTN, PLEC, C5, F12, IDH1, CPA4, HPX, HEXB, CTSG, UTS2, LGALS1, PRDX1, AGT, MUC5AC, DAD1, PNP, SOD2, VCL, EPX, ANXA1, SLC25A3, RPL27A, RAB21, CAPZA2, RPS3, APOA4, ALDH2, RPL4, A1BG, MRC1, C4A, MAT2A, CORO1A, ARF4, TXN, PCBP1, TGM1, STOM, YWHAE, ORM1, APRT, PLD3, PRDX3, CSTA, TXNDC5, QSOX1, DSP, ARPC3, GDI2, CD163, M6PR, PSMA5, TPI1, PPIA, APMAP, EHD4, PPA1, HNRNPM, ANXA4, PTMA, ARID4B, LTA4H, COPB2, PDXK, APCS, FCGBP, PON1, CNDP2, CAPZB, RPS24, GSTP1, B2M, WDR1, RPL13, PEBP1, ARHGDIA, PRDX4, GPX1, TPM4, GM2A, MT-CO2, RBP4, RNH1, CASP14, ANXA11, SAMHD1, TWF2, DSG1, RPL6, MARCKS, SFTPD, FLNA, ARL8B, FGG, SNTB1, SLC4A1, AHNAK, JUP, TRAP1, DCXR, APOH, KNG1, CDC42, VDAC1, APOD, MMP16, TFRC, FTH1, F2, IFI30, ITIH4, C4BPA, PRDX5, SERPINF1, RACK1, AZU1, LASP1, CTSZ, SERPINB8, APOE, MVP, GSR, NPC2, RPL14, LRTM3, TNC, PDIA3, HSPA8, CHIT1, PKM, PFN1, SERPINB3, HLA-DRB1, C1QA, SLC4A2, SFN, FERMT3, IQGAP1, ALDOC, SRI, MUC1, VCP, TTR, RAB7A, GC, EIF2S1, PLTP, DYNC1H1, LDHB, RPS20, PLS3, CCT2, MUC4, CEACAM6, ARG1, MSN, PHB1, TPM3, S100A6, FABP5, SLC25A11, RPS19, VAT1, RPS14, HSP90AB1, RPS4X, CCT4, TF, ERH, RPS18, CD44, GPRC5A, UBA1, PPP2R1A, CYB5R3, S100P, MYH14, VPS35, YWHAQ, CDSN, AHSG, SAA4, GNB1, HNRNPC, PDIA4, PGLYRP2, SELENBP1, CTSD, DARS1, MDH2, PSMA1, PSMB1, SRSF1, CFHR1, SIAE, SYNGR2, MAPK1, ITIH2, ALDH3B1, ACTN1, LSP1, C3, CES1, NAPSA, TAGLN2, NAPA, FKBP1A, PYCARD, GPI, BLMH, H4C1, GGCT, PLBD1, GPRC5C, ECM1, ATP6V0A1, HSP90AA1, AK1, GOT2, ARPC1B, SBSN, ALDH9A1, SCGB3A2, PSMB8, ARL6IP5, AGR2, CFH, TKT, SERPINA3, NUCLEOLIN, KPNB1, SOD1, LAMP1, PGM1, APOB, HLA-A, TMSB10, S100A11, AZGP1, PARK7, CFL1, ARHGDIB, CTSC, CANX, AMBP, VASP, HSPD1, RB1CC1, LMNA, LGALS3, IDH3G, TRIM9, S100A8, CAPN2, HSPA4, HLA-DRA, HBD, PGM2, FLOT1, RPS6, CPM, HBA1, GLIPR2, CFB, CSTB, FN1, CTSH, PDCD6IP, ALOX12B, C9, SFPQ, OTUB1, VTN, ORM2, ANXA6, C2CD2L, CALR, YWHAG, CTSB, FGA, CCL18, SERPINB6, ARHGAP1, TTLL11, BLVRB, BPIFB1, C7, ATP6V1A, RRBP1, SHROOM3, TLN1, RUVBL2, PRTN3, PSAP, JCHAIN, SERPINC1, PCBP2, SERPINB1, HLA-B, RPL18, RPL31, PKP1, DSC1, CST3, ALDH1A1, ATP1A1, P4HB, DBI, ALDOA, PRKCSH, BAX, KPRP, PLEKHO2, MIF, PSMA6, CCT8, PPIB, RAB10, FGB, HSPA9, PLIN3, HK3, HNRNPA2B1, EEF1G, PRDX6, DPP7, PLG, SCPEP1, DBNL, YWHAB, PSMB6, TAGLN, ATP6V1B2, ANPEP, HNRNPD, MYH9, RNPEP, NAGK, CCT7, DMBT1, GOT1, PSMA3, ANXA5, SOD3, SCGB3A1, RPL7A, PGK1, PTPRC, EFHD2, ATP5F1B, SLC34A2, CAPG, DPYSL2, CRABP2, HSPB1, ME2, GCA, CYRIB, ARPC5, HLA-DQB1, AARS1, TGFBI, CORO1C, ARPC2, RTN4, TYMP, MYOF, DCD, S100A9, CAPZA1, RPSA, CD59, RPS28, LTF, SCARB2, PIP, APOC1, CD68, LCN2, TCP1, APOA1, TCIRG1, ATP5F1A, KCTD12, LRG1, SLC3A2, ANXA3, PRSS3, PDIA6, SNX2, HLA-C, CD63, CAP1, COTL1, LGALS7, ACTR2, CTSS, ITGAM, SERPING1, ZYX, GUSB, C8B, PSMC2, LAP3, ATP5F1D, GALM, CEACAM5, SLPI, GSS, G6PD, NCEH1, RPL11, LGALS3BP, MPO, RPL19, APOC3, PSME1, FGD6, HBB, CLU, EZR, GSDMA, SYPL1, PRDX2, FBP2, VIM, FASN, UGP2, CAPN1, NACA, CYP27A1, SERPINB12, ICAM1, HSPA5, RPS16, GNS, SH3BGRL, MUC5B, HSP90B1, YWHAZ, RAN, HNRNPK, VAMP8, LCP1, SERPINB4, NCCRP1, GAPDH, PIGR, SNX3, CA2, KRT18, SEC22B, SERPINA1, ITIH1, AKR1A1, CAPS, S100A4, ENO1, FTL, CAMP, PHB2, PYGB, ADH1C, RPN1, ANXA7, RPL22, TGM3, GLRX, CIB1, H3-7, SNRPD3, HNRNPU, CTSA, SPTBN1, CCT3, EFEMP1, ACTN4, KRT6B, ELANE, CLTA, POF1B, RPS8, HSPH1, CA1, CD9, ASAH1, TMX1, ITGB2, TGM2, ARPC4, ACTR3, PSMB9, ATP6V1E1, TMSB4X, YWHAH, CALML5, SH3BGRL3, GANAB, TPD52L2, PSME2, RPS9, VPS26A, PSMB2, A2M, EEF1D, CLTC, MDH1, FABP3, HEXA, UQCRC1, PLP2, CP, APOA2, CBR1, C8A, GAA, H1-5, ALDH3A1, PGAM1, CORO7, LDHA, RPL7, PTPN6, EEF2, HAL, CAT, MUC16, LYZ, TPPP3, SFTPB
Column: 12931_2023_2400_MOESM6_ESM.xlsx-UIP-Gene_names
Caption: Utilizing our MS approach, we detected **6**  Additional file 6. A list of mucus protein intensity levels

Genes (733): RPL31, DIABLO, ORM2, LMNB1, BPIFA1, HLA-DRB5, PRDX6, YWHAG, CALML5, PSMB9, RACK1, VIM, ITIH3, CAPN1, HSPA8, CD63, TPP1, MUC2, RAB7A, LAMP1, VCL, AARS1, SH3BGRL, SPTA1, PGAM1, CHI3L1, AKR1D1, JCHAIN, SERPINB5, SOD1, CPA4, DCXR, C8G, C1QC, MMP16, RB1CC1, VAMP8, SYNGR2, ATP5F1A, GDI2, CLCA1, ITGAM, ILF3, PLBD1, CTSA, ICAM1, RRBP1, DMBT1, S100A10, KPRP, CRP, BLVRB, GAPDH, IGF2R, PSMD11, HSPB1, NAPSA, FN1, APMAP, GOLM1, SDCBP, ITIH1, TFF2, GLIPR2, ALDOA, AGT, ITIH4, KLKB1, SLC3A2, GLRX, PFN1, SPTB, OLFM4, H3-7, ATP6V1A, SERPINF1, CTSH, APOC1, IDE, SOD3, ATP6V1E1, RPLP2, HSD17B4, SNTB1, WARS1, CPE, CASP14, LASP1, ATP1A1, MDH1, ARF4, ALDH9A1, CAPS, PKM, ALOX12B, SNRPD3, HLA-DRB1, ARG1, USP15, ACTR3, TMED9, PTPN1, BPIFB1, TPM3, NARS1, NHERF1, BLMH, FTH1, CD163, VASP, STIP1, CBR3, RTN4, CDC42, MIF, HSPA4, PSMA1, PSAP, CA1, CD9, CAPG, CLU, FASN, MT-CO2, NAPRT, LDHB, LSP1, RNPEP, F2, SUSD2, CS, RPIA, SERPINA3, APRT, CEACAM1, CTSD, OTUB1, FOLR1, CFHR2, RUVBL2, PACSIN2, TXN, PCBP1, SDCBP2, NACA, TRAP1, SFTPB, NAGK, EPS8, PRG3, RNASE7, PRDX2, CD44, TAGLN, PROM1, HNRNPA2B1, SERPINA4, MUC13, NCEH1, SERPINB3, COL18A1, RBP4, RNASE3, S100A9, IDH3G, HEXB, TLN1, MTHFD1, SERPINB4, LAMP2, ANXA3, MARCO, RPL7A, APOA4, PNP, CDSN, ACP2, F12, DBI, PDIA6, DNPH1, LRG1, ALDH3B1, FLNA, HNRNPM, A1BG, PRG2, PLIN2, ESYT1, PBLD, PARK7, TGM3, KRT18, SH3BGRL3, LGALS3, ME2, PRSS8, SAA4, TPPP3, ANXA7, SQOR, HNRNPA3, H1-5, S100A8, PPP2R1A, PIGR, AGR2, HNRNPC, DPP7, RPS6, HNRNPD, RPS19, C9, SND1, TXNDC5, PHB1, DARS1, SCPEP1, FAH, APOB, S100A6, C4A, BOLA2, CD59, IQGAP1, VPS35, FGB, TMSB10, PLP2, CSTA, NPC2, CP, CD68, C6, PSMB6, HLA-DRA, LSR, AKR1A1, EPB42, PLS3, PLTP, TRIM9, SSR4, DSTN, CAPZA1, GOT1, CTSV, LCP1, MUC5AC, SERPINC1, C5, CFB, FGG, DPP3, RPL11, HLA-B, NQO1, RPS14, HNRNPU, SUB1, CPPED1, DPYSL2, ADH5, PYGB, CTSZ, JUP, CHIT1, CPQ, ANXA11, ERH, SFN, ATP5F1B, ARPC4, S100P, RPN2, GFUS, PSME2, P4HB, SLC4A1, RPS28, PRDX1, ORM1, RPL22, ELANE, CAPN2, ADH1C, CCT3, B2M, CORO1C, COL6A3, GOT2, TXNRD1, EPX, C3, MYH9, TGM2, PRSS3, CTSB, AZU1, FABP3, CTSS, TCN1, SERPINB8, HSPA5, LGALS7, RPS3, RAB18, RPL19, ARPC1B, CORO1B, ALDH3A1, SERPIND1, RPL18, POF1B, MAT2A, SBSN, FGA, PLG, GPRC5C, APOH, CCT4, ANK1, CDHR2, MVP, LRTM3, MSN, CORO7, CALML3, KCTD12, CCT2, DYSF, GSS, TKT, PSMB2, CEACAM5, TGM1, BAIAP2, SLC25A3, PLIN3, RNH1, CYP27A1, GPRC5A, HK3, ENO2, PLEKHO2, UQCRC1, SERPINB1, SRI, CAPZB, SCGB3A1, ARL6IP5, LOXHD1, VTN, TTR, ARPC3, TBCA, CCT7, CAMP, SERPING1, C7, ARID4B, LYZ, SPR, CALR, FABP5, CBR1, PGK1, RPS9, HRG, ALDH1A1, MFSD1, GM2A, ARPC2, IMPA1, GSTO1, C8B, HSPD1, ACTN1, PSMA6, PSMB8, SNX3, RPL6, PON1, DSG1, SCARB2, CEACAM6, PIP, PSMC2, LGALS1, EVPL, RPS4X, SOD2, GPX1, TMC4, ALDH3A2, TF, MUC6, PAICS, CAPNS1, YWHAH, RPL13, RPL4, TIMP1, SLPI, GSTP1, GNS, HSP90AB1, ACTN4, NUCLEOLIN, RPS16, NT5E, TAGLN2, PDCD6IP, AKR1C1, GC, HLA-DQB1, PGD, SUGT1, MPO, LTF, MUC5B, H4C1, TPM4, PDXK, FERMT3, COG8, HSPA9, EEF1G, CYB5R3, SRSF1, FDPS, UTS2, IARS1, IFI30, SNX2, MYH14, STOM, GGCT, QSOX1, CPB2, PPIB, TSPAN1, ARHGAP1, SCGB3A2, CAP1, TNC, ATP5F1D, CA2, PKP1, CDH1, CLTC, RPS25, BAX, EFEMP1, IDH1, CCT8, SERPINB12, C8A, ALOX15, DSC1, CPNE1, GALNT7, HBG1, AZGP1, RPS20, SLC34A2, MGP, PGM1, AMBP, COTL1, LTA4H, HLA-A, TALDO1, FKBP1A, CSTB, FBP2, FSCN1, HBD, ECM1, HBB, VCP, FGD6, ANXA4, GANAB, FBP1, LGALS4, CFHR1, ITIH2, ANXA1, PTGDS, YWHAB, BAIAP2L1, TCP1, CANX, HSPG2, APCS, HSP90AA1, M6PR, MDH2, SERPINB7, MAPK1, TWF2, TPD52L2, HLA-C, RPS18, PSMA3, IGLL1, UGDH, ARSF, SULT2B1, PSMA5, CFH, GCA, CMPK1, GRB2, PEBP1, ATP6V1B2, AKR1C2, TMBIM1, CTSG, HSPH1, YWHAZ, CLTA, MYOF, DYNC1H1, SIAE, HPX, ARHGDIA, C1QB, TFRC, NAPA, NMD3, SLC4A2, CAT, VAT1, SELENBP1, TGFBI, CEACAM8, ABCE1, SLC25A11, ARHGDIB, PTMA, ENO1, GALM, UQCRC2, DCTN2, C4BPA, DBNL, RPS8, HAL, CIB1, LGALS3BP, YWHAE, A2ML1, EZR, RPSA, CORO1A, DAD1, AHCY, ALDOC, SERPINA6, SFXN3, MYL6, RAN, ALDH2, PSMB1, MRC1, APOD, LDHA, SYPL1, VPS26A, A2M, CST3, PTPN6, PRDX5, SERPINA12, NPEPPS, ALDH4A1, ZYX, STARD10, ITGB2, SHROOM3, ACTR2, C1QA, CFL1, TMSB4X, EEF1D, SPP1, CD55, PRKAR1A, CAPZA2, APOA1, GUSB, HSP90B1, PLEC, AK1, CNDP2, CD74, ASPRV1, SPTBN1, RPL8, SERPINB6, TPI1, MAN2B1, C4B, RAB14, EEF2, CRABP2, ANPEP, QDPR, ASL, DSP, RPL27A, SFPQ, FLOT1, GPI, UBA1, TTLL11, GSR, DLST, KRT6B, ATP6V0A1, PRDX3, AHSG, SERPINA1, ATRN, RPS24, ANXA6, APOC3, CFI, RPL7, RNASE2, HADHB, MARCKS, SLC2A1, CPM, ARL8B, AQP1, SERPINF2, LMNA, NIBAN2, PGLYRP2, SAMHD1, G6PD, EML2, ANXA5, PREP, EPS8L1, GSDMA, CTSC, APOA2, RAB10, RAB21, PHB2, HEXA, TXNDC17, EHD4, PPIA, ACO2, PGM2, CCL18, RPN1, EIF2S1, MUC4, LBP, PGC, RPL14, ARPC5, LCN2, PDIA4, UGP2, EFHD2, PLD3, TMX1, MYADM, PSME1, PRKCSH, MUC16, HNRNPK, DPP4, DCD, GAA, PYCARD, GFPT1, WDR1, SFTPD, LAP3, PPA1, SMPDL3B, AHNAK, FCGBP, MUC12, MSLN, C2, CLIC1, IMPA2, TYMP, MUC1, FCN3, PABPN1, RETN, LY96, FTL, TCIRG1, S100A11, HBG2, YWHAQ, ASAH1, COPB2, SF3B3, S100A14, KNG1, PCBP2, GNB1, VDAC1, PRTN3, DUSP23, HBA1, S100A4, C2CD2L, KPNB1, SEC22B, GLUL, CES1, IGFBP2, HBZ, PDIA3, NCCRP1, APOE, PTPRC, KRT79, CYRIB, PRDX4
Column: 12931_2023_2400_MOESM6_ESM.xlsx-MA-Gene_names
Caption: Utilizing our MS approach, we detected **6**  Additional file 6. A list of mucus protein intensity levels

Paper: PMC10066954
